Paper: PMC7366728
Gene lists read by software from the paper's tables and supplementary files (Rummagene). Names were converted to human gene symbols, whatever the organism studied; row order is not kept.

Column: 41598_2020_Article_68675.nxml--Gene
Caption: The **1**  Verification of significant SNP associationFDR_BHUBXN11LTBP2CD200R1GUCA1CFAM124BMLIPMUC4MROH1PRR15MAMDC4AMER2
Genes (11): AMER2, CD200R1, FAM124B, GUCA1C, LTBP2, MAMDC4, MLIP, MROH1, MUC4, PRR15, UBXN11

Column: 41598_2020_68675_MOESM3_ESM.xlsx-Supplementary_Table_3-Unnamed_1
Caption: 1 × 10–4 were defined as candidate SNPs for follow-up study (see Supplementary Table **S3**)  Supplementary Table S3
Genes (92): ABCA2, AK2, AKNAD1, ALK, AMER2, ANKRD20A1, ANKRD36, ANKRD9, AP3S1, AQP7, ARSD, ATAD3B, ATXN1, ATXN3, BCLAF1, CAMTA2, CCDC120, CCHCR1, CD200R1, CDC27, DMRTB1, DPP6, DSPP, EMC1, ESRRA, FAM124B, FBXW10B, FES, FHDC1, FLG, GOLGA6L6, GPAM, GRIN3B, GSTM1, GUCA1C, HLA-DQB1, HLA-DRB5, HS6ST1, IFITM3, IGDCC4, IGFN1, IL17F, IL1A, IL1B, IVL, KCNN3, KDM6B, KIR3DS1, KRTAP1-1, LAD1, LRP1B, LTBP2, MAGEC1, MKRN1, MLIP, MROH1, MUC12, MUC16, MUC4, MUC6, NBPF10, NEFH, OR2T34, OR2T8, PABPC1, PCDHB16, PMS2, PRB4, PRR15, RASA1, RBMXL3, RP1L1, RYR1, SAFB2, SFTPB, SLC18B1, SLC25A1, SLC35E2B, SVEP1, TAS2R30, TAS2R31, TAS2R43, TCEAL5, TFR2, TMEM191B, TMEM87B, TMPRSS2, TPSB2, UBXN11, VN1R4, ZNF628, ZNF717
